Paper: PMC11746020
Source: Rummagene, which extracts columns of genes from supplementary tables. Genes are given as human symbols even where the study used another organism, and not in the table's order.

Column: Table1.docx-0-Gene
Genes (16): ADRA1D CEP128 CLEC7A GPS2 KDR KIAA1614 KIF25 L3MBTL3 LAP3 LIG1 MCF2L MISO1 PLA2G7 PPP4R3A SLC25A39 XIRP2
